Paper: PMC6739467
Source: Rummagene, which extracts columns of genes from supplementary tables. Genes are given as human symbols even where the study used another organism, and not in the table's order.

Column: 41598_2019_49523_MOESM1_ESM.xlsx-ordinal-Targeted_gene_within_50kbp
Caption: Asian population samples (Japanese in Tokyo [JPT] and Han Chinese in Beijing [CHB]) (Fig. **S1**)  Table S1
Genes (20): MME, CNIH3, JAK2, SCARA3, MT3, MGMT, FANCL, IL15RA, TNFRSF10B, ECSIT, PPARGC1A, STAT4, TNFSF8, MARCO, PRKCB, RXRA, CREBBP, LMNB1, MAD2L2, SERPINB2

Column: 41598_2019_49523_MOESM1_ESM.xlsx-A_vs_B-Targeted_gene_within_50kbp
Caption: Asian population samples (Japanese in Tokyo [JPT] and Han Chinese in Beijing [CHB]) (Fig. **S1**)  Table S1
Genes (9): TNFRSF10B, APTX, IFNK, CNIH3, RAD51B, TNFSF8, FANCL, MAD2L2, LMNB1

Column: 41598_2019_49523_MOESM1_ESM.xlsx-Avs_B_C-Gene
Caption: Asian population samples (Japanese in Tokyo [JPT] and Han Chinese in Beijing [CHB]) (Fig. **S1**)  Table S1
Genes (11): RAD51B, CREBBP, CNIH3, RHOBTB2, ALK, ADAMTS14, CD34, TNFSF8, LPL, SERPINB2, VRK2

Column: 41598_2019_49523_MOESM1_ESM.xlsx-Avs_B_C-Targeted_gene_within_50kbp
Caption: Asian population samples (Japanese in Tokyo [JPT] and Han Chinese in Beijing [CHB]) (Fig. **S1**)  Table S1
Genes (8): TNFSF8, FANCL, SERPINB2, CNIH3, TNFRSF10B, CREBBP, LMNB1, MAD2L2
